Paper: PMC7743079 (part 3 of 3)
Source: Rummagene, which extracts columns of genes from supplementary tables. Genes are given as human symbols even where the study used another organism, and not in the table's order.

Column: 078255a00221faec7ebb51bb.xlsx-upragulated_genes-1405_genes_are_up-regulated_by_IFNa_adjusted_p-value_0_05_log2FoldChange_1_and_normalized_number_5; 67c9776548babb275551d0e0.xlsx-upragulated_genes-1405_genes_are_up-regulated_by_IFNa_adjusted_p-value_0_05_log2FoldChange_1_and_normalized_number_5; ca161009cd097f4b7fe4dbbb.xlsx-upragulated_genes-1405_genes_are_up-regulated_by_IFNa_adjusted_p-value_0_05_log2FoldChange_1_and_normalized_number_5; 90ddb50fca208ef02fac4cfe.xlsx-upragulated_genes-1405_genes_are_up-regulated_by_IFNa_adjusted_p-value_0_05_log2FoldChange_1_and_normalized_number_5
Caption: of cytokine receptors and key mechanistic components of the executing JAK/STAT signal transduction pathway (**Supplementary Table 1**)  Supplementary Table 1. mRNA levels of genes associated with the pan JAK-STAT pathway in SAEC
Genes (1294): A2ML1, A4GALT, AADAC, ABAT, ABCB11, ABCD2, ABHD17B, ABLIM1, ABLIM2, ABTB3, ACE2, ACKR2, ACKR3, ACKR4, ACP3, ACSL1, ACSL5, ACTBL2, ADAMTS14, ADAMTSL3, ADAP2, ADAR, ADGRE2, ADGRL2, ADH7, ADM, ADPRS, ADRB2, ADSS1, AIM2, AKAP3, AKR1B10, AKR1B15, AKR1C2, ALDH1A1, ALDH3B2, ALOX12B, ALOX15B, AMTN, ANKFY1, ANKIB1, ANKRD22, ANKRD29, ANKRD31, ANKRD34A, ANKRD35, ANO5, ANXA1, ANXA10, ANXA9, AP5B1, APCDD1, APOBEC3A, APOBEC3D, APOBEC3F, APOBEC3G, APOD, APOE, APOL1, APOL2, APOL3, APOL4, APOL6, AQP10, AQP3, AQP5, ARAP2, ARF6, ARHGAP20, ARHGAP27, ARHGAP30, ARHGAP32, ARHGEF10L, ARHGEF37, ARID5B, ARL14, ARL4A, ARL4D, ARL5B, ARLN, ARRDC3, ART3, ASAP3, ASCL2, ASPG, ASPRV1, ASS1, ATF3, ATG9B, ATP10A, ATP10B, ATP12A, ATP13A4, ATP13A5, ATP6V0D2, ATP6V1G1, AVPI1, AZI2, B2M, B3GALT5, B3GNT5, B3GNT7, B4GALNT3, B4GALNT4, BAALC, BACH1, BAG1, BARX2, BATF2, BBC3, BBOX1, BCAS1, BCL2L13, BCL2L14, BCL6, BHLHE40, BICDL2, BLNK, BLZF1, BMP2, BMP6, BMX, BNC1, BNIPL, BPGM, BPIFC, BRINP2, BRSK2, BSPRY, BST2, BTBD16, BTC, BTG1, BTG2, BTN3A1, BTN3A2, BTN3A3, C12orf56, C17orf67, C1R, C1S, C1orf210, C1orf74, C22orf23, C2CD4A, C2orf66, C3AR1, C4orf33, C4orf36, C5AR2, C5orf46, C6orf132, C6orf62, C9, CA2, CAB39, CAB39L, CACNG8, CADM4, CADPS2, CALB1, CALCOCO2, CALHM5, CALML5, CAMK1D, CAMK2D, CAMP, CAPN14, CAPN3, CAPN5, CAPNS2, CARD16, CARD6, CASP1, CASP10, CASP4, CASP5, CASP7, CASQ2, CAST, CBR3, CBX4, CCDC181, CCDC71L, CCL22, CCNA1, CCSER1, CD177, CD180, CD24, CD36, CD3E, CD55, CD68, CD86, CDC42EP4, CDH16, CDK5R1, CDKL5, CDKN1A, CDKN1C, CDKN2B, CEACAM1, CEACAM5, CEACAM6, CEACAM7, CEBPA, CEBPD, CERS3, CES2, CFB, CFLAR, CFTR, CGNL1, CHI3L1, CHL1, CHMP1B, CHMP5, CHODL, CHP2, CHRM3, CHRNA9, CHSY3, CIB2, CILP, CIMAP1B, CLCA1, CLCA2, CLCA4, CLCF1, CLDN1, CLDN16, CLDN17, CLDN23, CLDN4, CLDN7, CLEC7A, CLGN, CLIC2, CLIP1, CLTRN, CMKLR2, CMPK2, CMTR1, CNFN, CNGA1, CNKSR3, CNOT12, CNP, COBL, COL14A1, COL21A1, COL25A1, COL3A1, COL5A3, COLEC10, COXFA4L3, CPA6, CPE, CPEB2, CPEB3, CPEB4, CRABP2, CRACDL, CRCT1, CREBRF, CREG2, CRISP3, CRNN, CRTAM, CRYAB, CRYBG2, CSNK1E, CSRNP1, CSTA, CSTB, CTNNA3, CTNNBIP1, CTSC, CTSD, CTSO, CTSS, CWH43, CX3CL1, CXCL10, CXCL11, CXCL13, CXCL14, CXCL16, CXCL17, CXCL9, CXCR1, CXCR2, CYB5R2, CYLD, CYP24A1, CYP2C18, CYP2C19, CYP2C8, CYP2C9, CYP2J2, CYP4B1, CYP4F12, CYP4F3, CYSRT1, DAB2IP, DACT1, DAPL1, DAPP1, DBNDD1, DCAF10, DDX60, DDX60L, DEFB1, DEGS2, DENND1B, DENND1C, DENND2C, DHRS9, DHX58, DIP2B, DLG3, DLX2, DLX3, DLX5, DMKN, DNAJB1, DNAJB4, DNAJB5, DNASE1L3, DPP4, DPYD, DSC1, DSC2, DSG1, DSG3, DSG4, DSP, DTHD1, DTX3L, DUOX2, DUOXA1, DUOXA2, DUSP1, DUSP16, DUSP5, DUSP8, DYNLT3, EDARADD, EDN1, EFNA3, EGF, EGLN3, EGR1, EGR2, EGR3, EIF2AK2, ELF1, ELF3, ELF5, ENDOD1, ENDOU, ENKUR, EPAS1, EPB41L3, EPB41L4B, EPGN, EPHA4, EPHA7, EPHB3, EPHB6, EPHX3, EPS8L1, EPSTI1, ERAP2, ERBB3, ERG, ERP27, ERRFI1, ETS2, ETV3, ETV7, EVPL, FA2H, FABP5, FAM135A, FAM25A, FAM3D, FAM43A, FAM81B, FAP, FBLN2, FBXO32, FBXO39, FBXO6, FER1L6, FETUB, FGD2, FGD3, FGF11, FGF13, FGFR3, FHDC1, FIBIN, FLG, FLG2, FLRT3, FNDC11, FOLR1, FOS, FOSB, FOSL2, FOXN1, FOXN2, FOXO1, FOXO4, FOXQ1, FREM1, FRMD8, FRMPD4, FRS2, FRY, FSIP2, FUT2, FUT3, FUT6, FXYD3, FYB1, FYCO1, FYTTD1, GAA, GAB2, GABARAPL1, GADD45A, GADD45B, GALM, GALNT13, GAREM1, GAS1, GAS7, GBP1, GBP2, GBP3, GBP4, GBP5, GBP6, GCA, GCNT3, GCNT4, GCOM1, GDPD3, GDPGP1, GGT6, GIMAP2, GJB6, GJD3, GLTP, GMPR, GNB4, GOLGA7B, GPC3, GPNMB, GPR143, GPR15LG, GPR78, GPRC5A, GPRIN1, GPT2, GRAMD1C, GRB7, GRHL1, GRHL3, GRIK2, GRIP2, GSAP, GSDMA, GSDMC, GSN, GTF2B, GTF2IRD2, GTPBP1, GUCY1A1, GUCY1B1, H2BC21, H3-3B, HAS3, HCAR2, HCAR3, HDX, HELZ2, HERC5, HERC6, HES1, HES2, HES4, HES5, HFE, HFM1, HLA-A, HLA-B, HLA-C, HLA-DRA, HLA-E, HLA-F, HLA-G, HNF4G, HOMER1, HOPX, HPGD, HR, HSD11B2, HSD3B7, HSH2D, HSPB1, HSPB8, HYAL1, ID1, ID2, ID3, ID4, IDH2, IDO1, IER2, IER5, IER5L, IFI16, IFI27, IFI30, IFI35, IFI44, IFI44L, IFI6, IFIH1, IFIT1, IFIT1B, IFIT2, IFIT3, IFIT5, IFITM1, IFITM10, IFITM2, IFITM3, IGFBP3, IGFBP5, IGFL2, IGSF11, IKZF2, IL15, IL15RA, IL16, IL1R1, IL1RN, IL20, IL20RA, IL20RB, IL22RA1, IL23R, IL33, IL33R, IL36G, IL36RN, IL38, IL6, ILDR1, IPCEF1, IPMK, IQANK1, IRAG1, IRF1, IRF2, IRF5, IRF6, IRF7, IRF9, IRX3, IRX5, ISG15, ISG20, ITGB7, ITIH4, ITPKC, IVL, JADE2, JAK1, JAK2, JUN, JUNB, JUP, KALRN, KANK4, KAT2B, KBTBD7, KBTBD8, KCND3, KCNT2, KCP, KCTD11, KDM7A, KIAA0513, KLF10, KLF11, KLF2, KLF3, KLF4, KLF5, KLF6, KLF9, KLHL31, KLK10, KLK11, KLK12, KLK13, KLK6, KLK7, KLK8, KLRG2, KPNA7, KRT1, KRT10, KRT13, KRT14, KRT16, KRT17, KRT23, KRT24, KRT4, KRT6A, KRT6B, KRT6C, KRT75, KRT78, KRT9, KRTDAP, KSR1, L3MBTL4, LAMA1, LAMP3, LAP3, LBH, LCE3E, LCN2, LDHC, LGALS3, LGALS3BP, LGALS7B, LGALS9, LGALSL, LGI3, LIPH, LIPK, LIPN, LMO2, LMO7, LMOD2, LNX1, LPAR6, LRAT, LRATD1, LRATD2, LRCH2, LRP2, LRRC4, LRRC4C, LSAMP, LURAP1L, LY6D, LY6E, LY6G6C, LYNX1, LYPD3, LYPD5, LYPD6B, LYSMD2, MAB21L3, MAB21L4, MAF, MAFB, MAFF, MAL, MAL2, MALL, MAML3, MAN1A1, MAOB, MAP2, MAP3K8, MAPK13, MAPK4, MAPK6, MAPK8IP2, MARCKSL1, MASTL, MB21D2, MCUB, MDFIC, MDGA1, METRNL, MIA2, MICALL1, MINDY1, MLIP, MLKL, MMAA, MMP1, MMP10, MMP12, MMP13, MMP28, MMP3, MMP7, MN1, MNT, MOB3C, MOV10, MPP7, MSMB, MTSS1, MUC1, MUC15, MUC16, MUC20, MUC21, MUCL1, MX1, MX2, MXD1, MXD3, MXI1, MYC, MYCBP2, MYCL, MYD88, MYH14, MYL9, MYO5B, MYOM3, MYRFL, MYZAP, N4BP1, NAGK, NAPA, NCALD, NCAPH2, NCCRP1, NCF2, NCK1, NCOA7, NDRG2, NEBL, NECTIN4, NEK5, NEK7, NEURL1B, NFASC, NFIL3, NFKBIA, NGEF, NID1, NIPAL4, NKAPL, NKD1, NLRC5, NMI, NOCT, NOD2, NOTCH3, NPAS2, NPAS3, NPNT, NPR3, NR1D1, NR4A1, NR4A2, NR4A3, NRARP, NRBF2, NRIP1, NSG1, NT5C2, NT5C3A, NUAK2, NUB1, NUPR1, NWD2, OAS1, OAS2, OAS3, OASL, OCLN, OGFR, OLAH, OLFML2A, OPTN, OR52N4, OSR1, OVOL1, PABIR3, PADI1, PADI2, PALMD, PAMR1, PAPPA, PAPPA2, PAQR5, PARP10, PARP12, PARP14, PARP8, PARP9, PATL1, PATL2, PCDH1, PCDH17, PCDHB10, PCDHB11, PCDHB13, PCDHB14, PCDHB15, PCDHB16, PCDHB4, PCDHB6, PCDHB8, PCDHB9, PCDHGA10, PCGF5, PCP4L1, PDCD1LG2, PDE4D, PDE7B, PDZD2, PDZRN3, PELI1, PERM1, PERP, PGCKA1, PGGHG, PGLYRP3, PGLYRP4, PHACTR4, PHF11, PHLDB3, PHYHIP, PI3, PIGA, PIK3AP1, PIK3C2B, PIM1, PIM3, PIP5K1B, PITPNM3, PITX1, PKIB, PKP1, PKP3, PLA2G3, PLA2G4D, PLA2G4E, PLA2G4F, PLAAT2, PLAAT4, PLAC8, PLBD1, PLCD1, PLD1, PLEKHA4, PLEKHA6, PLEKHA7, PLEKHF2, PLEKHG1, PLEKHG7, PLEKHH1, PLSCR1, PLSCR2, PLSCR4, PMAIP1, PML, PNLIPRP3, PNPT1, PNRC1, POF1B, POLR2J3, POU2F3, POU3F1, PPARG, PPFIBP2, PPL, PPM1K, PPP1R14C, PPP1R15A, PPP1R3B, PPP1R3C, PPP2R2C, PRDM1, PRICKLE4, PRKCE, PRKD2, PROS1, PRR15, PRRG4, PRSS1, PRSS3, PSCA, PSG4, PSMB10, PSMB8, PSMB9, PSME1, PSME2, PTK2B, PTPRH, PTPRR, PWWP3B, RAB10, RAB11A, RAB11FIP1, RAB24, RAB25, RAB27B, RAB38, RAB3D, RAB44, RAB8B, RAB9A, RAB9B, RAET1E, RAET1G, RAET1L, RAG1, RALGPS2, RAP2B, RAPGEFL1, RARG, RASA4, RASAL1, RASD1, RASEF, RASGRP3, RASSF10, RASSF2, RASSF5, RBBP8NL, RBCK1, RBM11, RBM20, RBM43, RBM47, RCAN1, RCOR1, RDH12, RDH13, REC8, RET, RGS17, RGS2, RHCG, RHOB, RHOV, RICTOR, RIGI, RIMS3, RIN2, RIPK1, RIPK3, RNASEL, RND1, RND3, RNF11, RNF114, RNF122, RNF144A, RNF144B, RNF152, RNF19B, RNF213, RNF222, RORA, RORC, ROS1, RPTN, RRAD, RRAGC, RSAD2, RTKN2, RTP4, RUBCN, RYR1, S100A11, S100A12, S100A14, S100A16, S100A4, S100A7, S100A8, S100A9, S100P, SACK1A, SACK1B, SACK1C, SACK1E, SAMD9, SAMD9L, SAMHD1, SAMTOR, SBSN, SCARB2, SCEL, SCIN, SCNN1B, SDR9C7, SECTM1, SELENBP1, SELL, SEMA3D, SERPINA3, SERPINB1, SERPINB10, SERPINB11, SERPINB12, SERPINB13, SERPINB2, SERPINB3, SERPINB4, SERPINB5, SERPINB7, SERPINB9, SERPINE1, SERPINF1, SERPING1, SERTAD1, SERTAD3, SESN3, SFTPD, SGK1, SGPP2, SH3BGRL2, SH3GL3, SH3KBP1, SH3PXD2B, SHF, SHFL, SIDT1, SIK1, SIPA1L2, SIRPB2, SKIDA1, SKIL, SLAMF7, SLC10A6, SLC13A5, SLC15A3, SLC16A4, SLC16A9, SLC1A1, SLC1A2, SLC25A25, SLC25A28, SLC25A45, SLC26A9, SLC27A2, SLC28A3, SLC2A12, SLC34A2, SLC39A2, SLC5A1, SLC5A10, SLC6A13, SLC6A14, SLC6A2, SLCO5A1, SLFN12, SLFN5, SLK, SLPI, SLURP1, SMAD7, SMAD9, SMIM14, SMIM3, SMIM5, SMTNL1, SNN, SNX6, SOCS1, SOCS3, SOCS6, SORCS2, SOWAHB, SOWAHC, SOX21, SOX5, SP100, SP110, SP140L, SP6, SPATS2L, SPINK1, SPINK5, SPINK6, SPINK7, SPINK9, SPOCK3, SPON2, SPRR1A, SPRR1B, SPRR2A, SPRR2D, SPRR2E, SPRR3, SPRR4, SPTSSB, SSBP2, STARD5, STAT1, STAT2, STEAP4, STUM, STX11, STX17, STX19, SULF1, SULT1E1, SULT2B1, SUSD4, SV2C, SYNGR1, SYNPO2, SYT15, SYT7, SYTL5, TACSTD2, TAF13, TAGAP, TAGLN, TAP1, TAP2, TAPBPL, TBX18, TCAF2, TCIM, TCN1, TCN2, TCP11L2, TDRD7, TENT5A, TENT5B, TENT5C, TFAP2C, TGFB3, TGIF1, TGM1, TGM3, TGM5, THAP2, THBD, THEMIS2, THRA, THSD1, TIAM1, TICAM1, TIMP2, TINCR, TINF2, TIPE3, TLCD2, TLDC2, TLE4, TLR1, TLR2, TLR3, TLR5, TMC1, TMC6, TMC8, TMEM125, TMEM132B, TMEM140, TMEM178A, TMEM225B, TMEM229B, TMEM265, TMEM45B, TMEM54, TMEM62, TMEM63C, TMEM79, TMEM86A, TMPRSS11A, TMPRSS11B, TMPRSS11D, TMPRSS11E, TMPRSS11F, TMPRSS13, TMPRSS2, TMPRSS4, TMTC1, TNFAIP2, TNFAIP8, TNFSF10, TNFSF13, TNFSF13B, TNFSF15, TNFSF8, TNNT1, TNNT2, TOLLIP, TP53INP2, TPRG1, TRADD, TRAF3IP3, TRANK1, TREM1, TREX1, TRIB1, TRIM14, TRIM2, TRIM21, TRIM22, TRIM25, TRIM26, TRIM29, TRIM38, TRIM5, TRIM56, TRIM69, TRPS1, TSC22D1, TSLP, TSPAN33, TTC21A, TTC22, TTC38, TTC39A, TTC9, TTLL11, TUBB2A, TUFT1, TXNIP, TYMP, UBA7, UBE2L6, UBQLNL, UGT2B7, ULK1, UNC45B, UNC93B1, UPK1B, USP18, USP2, USP54, VAMP5, VAV3, VGLL3, VILL, VSIG10L, VSNL1, VTCN1, VWA7, VWF, WARS1, WFDC5, WNT10A, XAF1, XKRX, XRN1, YPEL2, YPEL5, ZBP1, ZBTB42, ZBTB43, ZBTB7B, ZBTB7C, ZC3H6, ZCCHC2, ZCCHC24, ZDHHC14, ZFP36, ZFP36L2, ZFPM2, ZFYVE26, ZMYND15, ZNF107, ZNF136, ZNF185, ZNF365, ZNF415, ZNF436, ZNF442, ZNF467, ZNF503, ZNF565, ZNF750, ZNF844, ZNFX1, ZXDB

Column: 3b860aedbcf4a9ec103c004a.xlsx-Sheet1-Cells; 3b860aedbcf4a9ec103c004a.xlsx-Sheet1-Cells_1; e31f01634ea80fce1b47a9f6.xlsx-Sheet1-Cells; e31f01634ea80fce1b47a9f6.xlsx-Sheet1-Cells_1; 2e0defcce50094e3a560742b.xlsx-Sheet1-Cells; and 3 more
Caption: hormone (GH), Interleukin 6 (IL6) and IL7, followed by RNA-seq transcriptome analyses (Supplementary Tables 2–**8**)  Supplementary Table 8. List of all genes with normalized read counts in each replicate at Control and GH treated SAEC, log2 (fold change), p-value and adjusted p-value as well as upregulated gene list and GSEA analysis
Genes (54): ACE2, AQP3, BCL6, CIDEA, CISH, FABP5, GHR, IFNAR1, IFNAR2, IFNGR1, IFNGR2, IL10RA, IL10RB, IL11RA, IL12RB2, IL13RA1, IL13RA2, IL15RA, IL17RA, IL17RB, IL17RC, IL17RD, IL17RE, IL18R1, IL1R1, IL1R2, IL20RA, IL20RB, IL22RA1, IL23R, IL27RA, IL2RB, IL2RG, IL31RA, IL36RN, IL4R, IL6R, IL7R, JAK1, JAK2, JAK3, LCN2, SLC25A1, SOCS2, SOCS3, STAT1, STAT2, STAT3, STAT4, STAT5A, STAT5B, STAT6, TMPRSS2, TYK2
